Paper: PMC4021286
Gene lists read by software from the paper's tables and supplementary files (Rummagene). Names were converted to human gene symbols, whatever the organism studied; row order is not kept.

Column: CCR-10-161.nxml--Gene_karyotype
Caption: **2**  Summary of diseases associated with an increased frequency of aortic aneurysm and dissectionFBN1TGFBR1, TGFBR2SMAD3TGFB2ACTA2, MYH11, MYLKCOL3A1PLOD1PTPN11JAG1NOTCH1FBN2SKIELNEFEMP2SLC2A10FLNAGLACOL4A5(45,X)
Genes (16): PLOD1 SMAD3 COL4A5 EFEMP2 FBN1 JAG1 ELN NOTCH1 FLNA SKI FBN2 SLC2A10 COL3A1 GLA TGFB2 PTPN11
